Paper: PMC12261591
Source: Rummagene, which extracts columns of genes from supplementary tables. Genes are given as human symbols even where the study used another organism, and not in the table's order.

Column: 13287_2025_4524_MOESM1_ESM.pdf-0-Cell_surface_marker
Genes (7): CD34, ITGB1, CD44, PTPRC, NT5E, THY1, PECAM1
